Gene lists read by software from the paper's tables and supplementary files (Rummagene). Names were converted to human gene symbols, whatever the organism studied; row order is not kept.

Genes (20): ACTC1, ACTN2, AKAP9, ANK2, CACNA1C, FNIP1, JUP, KCNQ1, LAMA4, MYBPC3, MYH6, MYH7, NEBL, PITX2, PRDM16, PRKAG2, RHBDF1, SCN5A, TTN, WWP1
Column: v1.xml-Table_1-Genes

Paper: PMC7275694
